Source: Rummagene, which extracts columns of genes from supplementary tables. Genes are given as human symbols even where the study used another organism, and not in the table's order.

Genes (672): TMCO1 CALD1 FXYD6 SGO2 CTSB SDC2 FKBP2 SMIM30 TMEM98 ACADVL ASPH KRTCAP2 ECT2 GABARAPL2 EMC2 ECI2 PDLIM2 PDLIM3 NDUFAF8 ITGB3BP MEST APOE HMGB1 TMEM147 NUCKS1 PRCP MRFAP1 MLF1 ADAM9 MZT1 HSPB1 TXNDC12 SDCBP SBDS ANXA7 SFRP1 SERPINE2 PUF60 SCCPDH NSG1 TPX2 RPN2 YWHAG B4GAT1 LSM6 GLIPR2 MAP2 PTPRZ1 BNIP3 DEPDC1B TUBB6 RIT1 SOX9 ATOX1 PON2 ADGRV1 CTSL CA2 HSPD1 CD63 MLLT11 EZR OCIAD2 WDR1 BAALC CCNB1 PARPBP GPM6B AURKB CRMP1 ENO1 HTRA1 ELAVL4 ANXA2 IER2 JUN MT2A SPARCL1 SPARC LSM3 DDR1 GNG5 ATP6V0E1 TSPAN5 STUB1 MDK CCN1 LMO3 C1orf54 SOD1 CD47 UBL3 CRYAB QPRT UNC50 ERGIC3 IFI6 TTYH1 LMO4 RUFY3 BCAN LSM10 CYSTM1 SYT1 TPM1 EMC7 ADK CHMP2A H2AZ2 ALDH9A1 CHCHD2 LIFR HMMR CENPK DDIT4 BTG1 SELENOW PDIA6 PRXL2A CREB5 RAB3A NDRG2 BCL2L12 TMEM179B HES1 HMGA1 TERF2IP GADD45G TMEM134 GPM6A CLIC1 LIMA1 F3 TMEM123 PSAP TMEM205 NFE2L2 STK17A APP DLX5 FOXG1 SOX2 CDCA3 CENPA TSPAN3 CKS1B ARL4D GPX4 TLE1 PDPN SOX4 NEK6 NDFIP1 NUDT1 PODXL2 CRB2 LSM8 MND1 HNRNPA2B1 STMN2 RNF26 PSRC1 RPS27L FERMT2 MYDGF RCN1 DNAJB1 SINHCAF BLVRB MT-ND3 LAMTOR1 SNRPE CBR1 RRM2 VIM CCNG1 CCT5 DEK BSG RBFOX2 IFI27L2 CNN3 LAMTOR4 MCL1 LITAF FBXO5 POLR2L ARL4A GNG3 NDUFB5 SQSTM1 CNIH4 NUDT4 PMP22 LGALS3BP MRPL23 ERP29 KLC1 PPP1CC EIF5A AP1S2 MAGED2 ID3 NASP SYT11 NDN RBIS CCDC167 DNER UROS PPT1 FAM107A NCAN SERBP1 APH1A TPRKB SLC3A2 SMC4 RGS20 NPC2 ITGB1 UBE2C RNF13 MFGE8 MIF FUS GYG1 HJURP COX8A CDC20 PBK BEX4 LMNB1 ID1 CCN2 SNRPD1 CENPN GAPDH LAMP1 SARAF ITFG1 SOX11 FKBP8 MT-ND1 OLA1 EGR1 FABP5 MT1X PDLIM7 HSD17B12 RAB18 PRC1 B2M SACK1D CENPW TMSB15A KNSTRN TM2D1 ALDOA SLC25A26 CALM1 PTTG1 CFL2 GSTK1 FAM162A CXXC5 SFPQ SRI UBE2S PTN LRRC3B PPIB PHGDH SELENOS VGLL3 EXOSC8 DHRS7 PLK1 MORN2 FEZ2 KIF22 TTK TMEM14A SNX3 TNFRSF12A RHOA MARCKS PTMS FSTL1 PIN4 HSPA5 C1orf122 ENY2 DCX RAB5C CAMTA1 CPE FHL1 PRDX6 RARRES2 PSMB3 TMED10 SGO1 NAA38 UBE2T NUF2 PHYHIPL S100A13 DCTN6 CRISPLD1 HADHB DTYMK GYPC PLPP3 CD99 VCP DECR1 BTG3 REXO2 LGALS1 PEA15 PPIA GJA1 HSPA9 CRABP1 ANXA5 SLC35F1 NTRK2 SCRG1 NUDCD2 CALR LGALS3 CRH BUB3 RND3 H2AX ABRACL KIF20B RUVBL2 RAD21 HMG20B PTPRA CXADR CTNNA1 MAD2L1 KIF5C HAT1 PLTP TOP2A TMEM256 ANXA6 ARL6IP6 ELAVL2 RAD51AP1 UBE2L3 FAM3C ATRAID DBI TROAP CHLSN CAMKV TUBA1B CLU DBF4 DPP7 GAP43 H4C3 RBM8A UHRF1 CELF2 H1-0 ISYNA1 CKS2 CD82 RTN1 IMMP1L ADGRG1 DDX39A TCEAL9 C19orf53 DCXR DKK3 CENPU GNG11 SAE1 SPTSSA HACD3 LBR NT5C RCN2 CD151 RACGAP1 NLRP1 MASP1 HLA-A MRPL52 NDUFA6 SELENOT FOS NIPSNAP2 RPA3 AURKA ACTR10 ZFP36L1 NUSAP1 DNAJB6 CHMP4B MYL12A HMGN3 ITM2B MRPL22 KIF2C LRPAP1 OSTC MCM7 SYPL1 ZNF428 PPP3CA FILIP1 ANXA1 SLC25A5 EMP3 ACO2 LSM5 OAT PLD3 RFXANK CST3 ATAT1 SAT1 PGLS SPART CENPH MOXD1 MKI67 CKAP2 SRSF3 LY6H TUBB2A CXCL14 TIMP1 SLC2A1 NSG2 ATP5F1D GLO1 BEX2 SIRT2 MRPL51 KIF1A LSM4 ARL6IP1 NEUROD2 DLX1 FEZ1 FDPS PCSK1N SET SNX17 CENPM ASPM SCP2 FGFBP3 ARHGAP5 ZFP36L2 SYAP1 ETFRF1 UBXN4 UCHL1 TTC9B MAP1B CD24 TUBA1C CD59 NAP1L1 HOPX RTKN2 SPATS2L APLP2 DNPH1 NDUFA5 TAGLN3 PLIN3 CCNB2 EZH2 ACTN1 FRZB LMNA TUBB4B SMC2 DLGAP5 PDLIM4 PSME2 KPNA2 ID4 HSP90B1 SLC1A3 S100B RBMX NDC80 MGST3 PLAAT3 ZMAT3 CCNA2 NEUROD6 NNAT GINS2 GCA TM7SF2 ECH1 NEK2 ZWINT NFIB HLA-C SNRPB HSPE1 OIP5 SNAP25 TACC3 ANP32B C12orf75 PSME1 RAN RNH1 FIS1 UBE2E3 KIFC1 TGIF1 MRPL40 BAX PDIA4 GSN TSC22D4 SNCA CDKN3 ENOPH1 MAP1LC3A RAB5A PCNA GPR137B SRSF9 BCL11A ILK GCSH MT3 PFN1 HMGN5 MAGOH VAMP2 NCAPG CDK1 PIR MICOS13 TMPO ZNHIT1 SFRP2 TSPAN13 GPX1 QKI PFN2 IFITM3 PSAT1 SPC25 CROT SDHC DDAH1 ASAH1 NME4 SNRPF DOK5 AASDHPPT HMGB2 KLF6 TAGLN2 ARL6IP5 CENPE LAMP2 MAGED1 TMBIM6 WLS CHPF ANP32E TCF4 TMED9 SPRY1 CENPF PLS3 FNBP1L CDCA8 HSD17B11 CD164 GNPDA1 CD9 CHCHD10 YIF1A GTSE1 HMGN2 AK6 COX17 H2AZ1 SKA2 PJA2 CRABP2 DUT NREP ILF2 HES6 MEIS2 SLC35G2 EEF1D LEPROT SNRPG PCLAF MGST1 CCDC34 TMEM9B GMNN FABP7 BANF1 ABCD3 PMP2 PTPMT1 PIMREG CDO1 PNRC2 GSTA4 ATP6AP2 GLUD1 GPSM2 HMGB3 TYMS BEX1 CENPV DAD1 ARID4A CIB1 DLX2 HES4 GGCT FDX1 MIS18A TRAPPC6A BASP1 GAD2 PKM ACTL6A GRN TCF25 ODF2 TTC3 RANBP1 CETN2 CXCR4 CALU SHTN1 ITM2C ELAVL1 CDC42 LSAMP CNP SH3BGRL GSTP1 RHOC HEY1 NUP37 POLR2G ATP1B2 ID2 IGFBP2 CSTB STMN4 BIRC5 SPAG16
Column: 41467_2025_66440_MOESM3_ESM.xlsx-Kadoshima_et_al__Markers-gene

Genes (1846): PSMA4 CHD7 RPS28 TRIM36 PPP4R2 GPX1 RPS27 ARG2 RBM3 PSME2 RPL7 ZC3H6 CDK4 CREB5 LDOC1 RTL8A CHAF1A CDK5RAP2 UNG RNF11 CACNB3 MAF1 MTFR2 GLRX SAE1 DHRS4L2 GPC2 AURKA TGIF1 RPS14 CRTAP SORD IMPA2 CCNI ETV5 SMAD9 ATAT1 PARPBP TLCD3B DKC1 GNPDA1 PIN1 RFX4 CIAO2B STOML2 PCBD2 DARS1 MT-CO2 CNTNAP2 SNAP25 ECT2 CSRP2 SGCB EIF4E NXPH4 SLC25A4 PYCR1 FAM177A1 H2AJ SPATS2 MAD2L1 HDAC1 PRMT1 SNRPB SMIM29 COX6A1 COX6C RNF5 EMD FABP3 CORO2B BACH2 CCAR1 TMSB4X PMAIP1 SERPINH1 NRSN1 PSMC5 PDGFC SRD5A1 CCNB1 SLC1A2 NPC2 NEFM FZR1 CENPA SCAND1 SCN2A RPL27A TBR1 CLSPN RCN1 STX7 LSM5 TIMM50 NMNAT2 ID2 PFDN4 HNRNPC ILK SKA2 CHGB GSTA4 PAX6 TMSB15A TMEM97 CALD1 ADCY1 ID3 TROAP BCHE HPCA SESN3 GFOD2 XPO1 NFIA TBPL1 PEG10 FAM221A ADGRB2 KIFAP3 CERS4 TFAP2C COMTD1 TSHZ2 PAFAH1B3 MID1IP1 LITAF PLIN3 CDCA2 SERPINF1 KIF23 BRK1 ST13 SSTR2 GRIA2 CRIPT MCTS1 CANX HMGA1 TUBB4A TM2D3 GTF3A RTN4 PARD3B CIB1 NAP1L1 RPSA BRD8 MYCBP2 CBFA2T2 RPS8 SDHD RIIAD1 RHEB CPE HEY1 ARL6IP1 STK17A TJP1 OAZ2 UBB AFDN CENPE AMER2 FGF13 PPT1 KLC1 P4HB NME4 AKR1C2 PDLIM4 ID1 EEF1B2 MZT2A NSD3 CRABP2 QKI NBEAL1 ECSIT ATP8A2 RBMX UBXN4 YWHAQ GPX4 HNRNPA0 CEP55 CCDC28B IQGAP2 PRDX1 HSPA9 CKAP2L ZC2HC1A ELAVL3 RPS25 TMSB10 CXADR RGS20 EIF3E PAICS PBX1 USP1 CCDC34 NPTXR RALY CAMK2G CENPM SHTN1 UQCRFS1 NDUFAF8 PFKM HNRNPAB BMERB1 ELAVL2 DACH1 HNRNPUL1 CCDC82 TPM3 RUNX1T1 ADGRL1 ATP1B3 PPP2R5E DNAJC1 NFE2L2 PRKRA CCDC90B NDUFAF1 PSIP1 CDK5R1 NMU PAK5 TEX30 GOPC SLIRP CADM1 RPL36 KDM5B JPT1 SNX3 MACROH2A1 LIMCH1 H2BC21 CDC25C H2BC9 ARPC3 ATP5MJ WBP2 SEMA3C CYRIA CTNNA2 SHCBP1 RPL5 DYNLL1 ARK2C RPL7A PAG1 MAP6 CD24 POC1A LYPLA1 PHYHIP VTI1B PCM1 KIF20B SHMT2 CTNND2 RASSF1 CELF3 DTYMK TMEM14A CKAP5 NELL2 SMIM30 TCP1 TIPE1 TMEM258 GATM TIMP1 GPC4 CDC42 TCF4 CAMTA1 NUDT14 XBP1 APMAP GNAI2 TMEM59 GAMT KIF11 GABARAPL1 CTXN1 RFC4 H2AZ2 PLPPR1 MFAP4 MED28 NEO1 OBSL1 RPL10A CCDC167 TAF9 ROGDI CDKN3 NOP53 SPAG16 MRPS26 ARL3 OPTN LMNB1 HNRNPF UBE2L6 NDN PHACTR3 SMIM18 ABHD3 ATXN7L3B STMN1 SYT1 G2E3 ATP5F1E UQCR10 TMEM237 CD99 MCUR1 SV2A PJA2 DMAC1 KIF5B CNN3 DCTPP1 NSD2 SLC35F1 EIF3F COPRS NT5C NRP2 GRIN2B SNRPG SERINC1 DESI2 PCBD1 OARD1 CCDC107 HSD11B1L POLR2E NOL4 SPTSSA CDH7 CKAP2 FTH1 ATF5 CLCN4 BAG1 CDC20 EMX1 MCM5 APBB1 STMN3 RAB11A NUP62 GTF2H5 SSR2 SEZ6L2 GKAP1 SPOP DPP7 TSPAN13 RRAGA KMT5B TP53I13 CENPC ZMYM1 RBM8A DCAF7 KIF5C SMARCA1 DLL3 OCIAD2 ECI2 CCDC184 RPS6 MAP1A PRKDC TUBB6 DTX3 ZFP36L1 RAB2A RNF26 MRPL51 TCEAL9 IGDCC3 POLR2L SACK1D ABHD6 LSM6 RCN2 MT-CO3 SEC61B UROS PDE6D CDO1 GABARAPL2 ITSN1 RPL29 MIDN CALB2 CAMK2B FXYD6 CDK5 THRA NDUFB1 GNG4 NDUFB4 TKT HSP90B1 PTPRD COX7A2 CD151 MAGOH SLC22A17 TMEM14C PLD3 PSMG1 MYT1L SYNE2 RAB26 NDUFC2 SNRPN TPM1 MACROH2A2 YIPF6 CDKN2C HMGA2 FKBP1A MAP2 ASRGL1 SYT5 GUK1 SVIP HDDC2 RPL39 PCMT1 TCEA1 EOMES NFIC SEZ6 CCNA2 RPS5 NDUFA6 TET1 PRKAR2B RPS4Y1 NEUROD2 CPLX1 ENO2 MFNG B3GAT2 RPL30 PCDH17 SRP14 MAP1LC3A ZBTB38 SLC17A7 TCEAL4 CYB5A HSPE1 RPS27A ACTL6B NR2F1 ANLN PABPC1 CELF2 ARL2BP DLK1 TMEM169 EIF4G2 BCAN BEX2 GCHFR C12orf76 TRAF4 UBE2E2 NAV1 HSP90AA1 BTG1 CD9 LIX1 GPM6A ATL1 PIMREG H1-10 RGMB SEC22C FGFBP3 RAB6A SOX2 HSPB1 ATCAY PHLDA1 RHOC AHCY RPA2 NBEA DBN1 NMT2 PPA1 GABRG2 RHNO1 GLO1 GPANK1 CORO1A NSG1 CCNB2 ATRAID SFRP1 RPS3 EEF1A1 TMEM98 PGM2L1 POLR2C MAGEH1 PPP1R1B PTDSS1 TIMM13 TAX1BP1 HDAC2 CRIP2 MRPL47 GPR12 SNRPE ACYP1 RPL41 TCF7L1 DUOX1 MT3 CENPO C14orf132 CYBA FEZ1 ANP32B TNRC6B LTA4H ASPM CHCHD6 CDKN2D AMZ2 CCNA1 SEC11C STMN2 ATP6V1F MRPL11 NOVA2 ZC3H8 ITGB1BP1 INSM1 APC2 TUBB HMG20B KIF3B HSD17B11 MPC1 RAB13 PSME1 DIRAS1 ZNF738 PRDX5 TMEM60 GNAS PET100 TAGLN2 ATP6V1G1 RPN2 RPS24 OLA1 SH3BGRL TIMCC RGS17 CENPN GLI3 IFI6 IMPDH2 CENPU IER3 EMC9 HMGN5 RPL21 SERPINI1 EMX2 TMBIM6 BST2 RFXANK GAP43 RPL22L1 CCT8 PSMB5 SCD GNG3 HCFC1R1 BORA ELOC APLP1 BIRC5 C12orf75 ATP1B1 CDC42EP3 SGO1 PDLIM3 ASF1B CEP70 CTNNAL1 TANK BUB1B AGPAT1 FAM110A ETFB SKA3 DTD1 EIF4A1 CPNE3 NEDD8 TUBA1A CAMK4 UCHL1 NHSL1 NUP37 BCL2L12 SEPHS1 EIF4A2 PTMS GABRB2 CENPK UBE2I ZNHIT1 CDK2AP2 DUSP26 SAT2 RAB4B ARID4A GLIPR2 NPY BSG GAPDH MAPT EZH2 CA12 RERE BNIP3 RSF1 KDM6B MED30 NDUFA3 PDE1A FKBP3 ERG28 GGH TTYH1 FXYD7 SMTN RPL6 LBR RAC3 CSRNP3 SRGAP2C USP22 KPNA2 HNRNPR NDUFA1 SOX5 PLK2 DCTN2 SMC4 TXNL4A CALM1 HMMR RPS15A CSTB NRXN2 ODF2 HES6 PEA15 ACTR1A JAKMIP2 CNTLN GSTO1 PBK FRMD4B CSNK1E IVNS1ABP SNRPB2 PSRC1 ADSL PCNA SLA RPL14 CD200 LZTS1 ASNS PPP3CA DNAJB1 CNTRL BUB3 CD63 STX10 HNRNPA2B1 AMN1 MED13L CALM3 SERPING1 CPLX2 C1orf216 TAOK3 MDK PCNP TUBA1B TTC3 SLIT1 PPP1R14A PLXND1 NUP35 RASL11B PTPRZ1 TXNDC12 MYO6 SOX9 AHI1 CLIP1 CBX5 PGM1 SEMA4D CBX3 HADH ENC1 BLCAP ACADVL GSTP1 MTHFD2L HMGCS1 DDX24 BLOC1S2 ARPC5 SULT4A1 TMOD2 SRSF2 MGME1 ATP6V0B RAB4A ANXA5 DOK5 YIPF3 UBE2E3 SELENOW YBX1 MSRA DDIT4 RPS20 H2AC25 COX5A PPP1R1A TUBB2A AKAP12 PRMT2 MCM3 LDHB MIS18A CCDC59 ACTB POLR2F ENO1 IDH2 PLK1 TMEM132A PPP2R5B TBCA BCL11B CALR TCIM DAAM1 PLPP5 PSMD10 MYL6 TNIK CCNG1 ARPP21 EIF3A DEF8 DPYSL2 RPS12 IFITM3 PPP1CC TUBB2B PFN2 FGFR1 GTF2I CHMP4B SRGAP1 ROBO1 IMMP1L ZNF462 CEP19 BEX3 SNRNP27 CNIH4 GCSH NTM RAN KLC2 AP2B1 KIF22 SLC25A3 SPOCK1 CLNS1A TRA2B BHLHE22 CAMK1D UBE2B GNAI1 MCM4 SCN3B OIP5 PSMB6 RPS3A WDR47 ZNF706 RPL9 YWHAG PGRMC2 MEST P4HA1 MAPRE3 IL13RA2 TAC3 EEF1AKMT2 KIF14 PTBP1 BASP1 DBI RGS16 NDP ANKRD12 MZT1 REST RAB3A IGSF3 DYNC1LI1 TIMM10 MAP4K4 YPEL5 RPL32 SMC2 NICOL1 SLC25A11 PNRC2 ATP5MK RPL28 EIF5A TMEM54 CMC1 SNX5 PRDX6 KIF5A NDE1 LRRC7 CSDE1 AP1S1 ATAD2 ARL4D DYNLRB1 RPL27 EFHD1 SF1 ZNF821 STIP1 HELLS SNCA ST3GAL5 FAM110B CNFN RPL4 RPL12 PRIM1 HACL2 FOS MYO10 EPB41L3 RPL19 RUMY4 TUBA1C PDLIM2 IER2 MTCH2 FBXO32 POLR3GL KXD1 FOXM1 MAT2B NCAPD2 SOD1 TRIM13 RAB3C PLEKHJ1 CCT7 GGCT STMN4 MAP1B KCNN1 SOX4 CADM2 REEP1 POLR1D MRPL44 FEZF2 YPEL3 MT2A PCBP4 CHST8 EI24 PRPSAP1 CIAO2A LIN7B CELF5 WDR54 MAGI1 CARHSP1 MIEN1 C18orf32 CLASP2 SUMO2 ATP5PF RPS27L MOB3B CHL1 GNAO1 FZD3 KLHDC8A PEX2 ZC3H13 CMAS FNBP1L SMIM14 ATP6V0A1 GNG5 EMC4 RANGRF KLF6 RPL23A SMARCA4 KIF21B EIF1B SPTAN1 RARRES2 KIF20A RPLP2 ATP6V1D DDX52 TCP10L ARHGAP11A HACD3 AKR1A1 ACTR3B B3GAT1 LYPD1 TOP1 LBH CCDC112 PPP1R14B ST18 AFF3 TERF1 B4GALT3 SCCPDH TRIOBP PABIR2 SNRNP40 AURKB ZWINT NUPR1 FKBP10 RPL36A PTGES3 COX17 AUTS2 SRRM3 ATP1A3 VPS72 PODXL2 GNAQ HNRNPUL2 TSPAN6 WASHC3 NUDCD2 SPTBN1 PLCG2 NPTX1 ARL6IP5 NAP1L5 DRAXIN UQCR11 WEE1 NKAIN4 NASP CFL1 SRRM4 HES1 TAGLN3 KNSTRN UBE2L3 INCENP CEP170 AKAP9 ADD3 CCN1 CREM CDC42EP1 ELOB TACC3 EFR3B CALU PSD3 TYMS RUFY2 CDC25B DPYSL4 MPDU1 NEUROD6 GDAP1L1 IGFBP5 RPS16 MAD2L2 SLC1A3 PGAP1 SNCB ZFAND6 MN1 CFAP298 MEF2C TCEAL5 CDCA4 ISYNA1 STXBP1 RTN3 PIF1 PLPPR2 DYNC1H1 MT-ND1 MYEF2 GALNT8 CRMP1 TXNDC17 ZNF428 ZBTB18 GET1 ATP6V0E2 DPM3 AP1S2 SVIL ANXA6 LSM4 PAIP2 HDAC5 CENPF PACSIN3 TSPAN7 RPL13A NONO UQCRC2 UBALD2 RABAC1 GADD45GIP1 CCSER2 SINHCAF GLUL GPC6 CDCA3 NKAIN3 SULF2 SERBP1 GNG11 LIMD2 CRABP1 CNIH2 NTS RFC1 EMP2 CD82 HMGN3 H3-3B DSTN TBC1D7 NUF2 DNPH1 CDCA5 HAT1 CLTB DHRS7 NSG2 FEN1 SMARCA5 GALNT14 RAD21 CEP20 MTX2 ERH ST3GAL1 PPFIA2 ERGIC3 PARP1 DIAPH3 ACOT7 VSTM2L LRR1 NDUFA5 DCTN6 SYP AGAP1 PLPP3 GCAT CACNG8 COX7B DCX DEPDC1B GMNN ARRDC3 NDUFA8 RPS21 IP6K2 RCC1 ARL6IP6 RABEP1 SIVA1 MRPL41 CLIP3 SCG3 GPSM2 ATP6V1G2 PTMA MGLL AKT3 PRR11 MCUB STXBP6 SLC2A4RG SLC12A5 CENPQ ZEB1 TFDP2 MRPL17 COPS9 LPL MOAP1 CACNA1E LSM3 FAM32A NGFR SRI KIFC1 DRAP1 GRINA CDKN1B BZW2 PTTG1 NELFE RFC3 DBF4 HNRNPD PLTP ANK3 TLE5 SGO2 PDIA6 TIPRL RPL8 LHX2 COXFA4 SCD5 PQBP1 ID4 ITM2C RPS19 REEP4 PFDN2 MFAP2 ACTR3 CTTNBP2 MYL12A TBCB EXOSC8 FKBP2 GNB1 RACGAP1 MMADHC L1CAM NDUFB8 FADS2 B2M INA ANKS1B TIMM8B RAB5C KIF15 DNMT1 HLA-B NEUROD1 TMEM18 DNAJC9 KIF18A RPL18A C1orf54 YWHAZ PDLIM7 HOPX FUS FKBP1B GTSE1 MPC2 ATF7IP2 DLGAP4 NAPA PHF20 BEX5 CRYM DNAAF2 NAPEPLD NCAN CKS1B COX5B FADS1 NDUFS2 STRA6 CNTN1 GRB2 ARL6IP4 NUDT1 EMP3 NDC80 HDGF VDAC3 NDUFC1 TCEAL2 DPF1 CYFIP2 RPL34 CALM2 XPR1 NTMT1 HLA-A RPAIN ANP32E HSBP1 GADD45G MT-ND5 DNAJA1 GABRB3 DYNC2I2 SDC2 GDI1 ITFG1 SAT1 NDFIP1 SLC8A1 APP GSE1 RBP1 ORC6 HNRNPDL STAU2 RTF1 LINGO1 TUBB4B SNRPD2 RUNDC3A NUCKS1 DDIT3 KMT5A AHSA1 UCP2 KLF7 CAMK2N1 ACP1 SFPQ NCAM1 LAPTM4B BCL7A KIF3A CENPH ATOX1 RSL1D1 MCM2 MSMO1 CDC42SE1 HMGN1 SIGIRR RPL11 CAPG DYNC1I1 NHLH1 TPI1 TSC22D3 ARHGAP11B SPC24 KIF4A PBRM1 ENAH CCNF RASSF10 JPH4 DLG4 ILF2 VKORC1 GCA ARF3 H2AZ1 WASF1 AP2M1 BOD1 PPIH CHGA CERS6 NRXN1 MLLT3 C21orf58 PTPRS SHISA5 FYN DAB1 ILF3 RDX OPCML NINJ1 DNAJB6 ZMAT2 SMAP1 LMBR1L KIAA0586 RALYL ARHGEF9 TPX2 RUFY3 CLIC1 TRIB3 NDUFAF3 XRCC6 GPRC5B PCSK1N TMEM170A AAK1 APOLD1 PPP1R7 RTN1 RTKN2 B4GALNT1 PXMP2 ITGB3BP KATNBL1 SNX4 DLGAP5 DNAJC12 FOXG1 RASD1 SH3BP5 HILPDA ABRACL HSPD1 FBL H2AX AK1 TPM4 GSK3B UBE2C VIM DHPS JADE1 ARHGEF39 RBFOX1 RANBP1 AKR1C1 RRM2 PPP1R15A RTL8C RPS18 RPS9 GPM6B NUSAP1 RNF130 NRM TMEM35A CENPW IKBIP RAB3GAP2 RSU1 MPPED2 HDIP1 NREP ACTL6A TMEM47 RPL22 EPB41L2 LSM8 BANF1 TDG TMEM120A MACO1 ZFHX4 CHD3 AAMDC ANAPC16 EFNB1 DOK6 ENY2 NEUROG1 BUB1 RPL23 SAPCD2 MOB1A NRCAM HJURP PCLAF MORF4L2 RPL37 USB1 QPRT RANGAP1 SUV39H2 RBBP7 CCNG2 LSM14A CORO1C LGALS1 NFIB NDUFAF2 COL11A1 FAM107A SLC44A2 SERF2 RAI14 COX7A2L RACK1 MFGE8 POLR2K MGST3 KIF2C ISCA2 RSBN1L DISP2 HNRNPA3 RPA3 MDH1 HMGB1 CIP2A NARF EIF1AY TRAPPC4 HMGN2 FOXN2 LHX9 RPL3 CLDN6 NPM1 TPR SSBP2 RPS17 PAFAH1B1 LGALS3BP SVBP NUTF2 PRDX2 PRPF40A TMEM123 TRAIP DDAH2 RPL26 CDK1 FBXO5 RPS23 ATP5PO ATP6V0E1 BEX1 CCT5 SPARC PHIP NFYB UQCC3 VDAC2 SORBS2 HEBP1 CDCA8 BTBD10 NEUROG2 DTNBP1 SARAF LMO3 PPP1R17 VSNL1 FBXO44 JKAMP DIXDC1 DCC EPHA5 TOP2B STX1A SFRP2 PAPSS1 SUCLG1 ZEB2 ATP5F1B GTF3C5 ROBO2 PON2 YWHAB PCLO GDI2 RPLP0 NSMF NDUFS5 TMEM160 SRSF5 CDCA7L SNCG CELF4 CEP135 CAMKV SBK1 ZNF467 COX8A PPP2R1A SPC25 CKS2 SUB1 ACIN1 OSTC HPCAL1 TSG101 TMEM219 OLFM1 HMGB3 RPS10 PPP1R11 ATP5ME DLL1 NDUFAF4 CHMP1B ADGRG1 DCTN3 ITGB1 RAB33A ATP6V0D1 ZBTB20 TNNT1 GNG8 ARPC2 PRDX4 ERP29 SCG5 KLHL23 PKM FXR1 NALF1 DCXR SNRPD1 CHLSN SYT4 RFC2 HNRNPM NIPSNAP2 PALMD DEPDC1 PLXNA2 PSAT1 MELK MDFI DNAJB5 EEF1D PTN RND2 EEF1E1 DCLK1 TTK KNL1 NBDY IFI44L SFXN3 RABEPK S100A13 HNRNPK DDA1 TCEA2 COMMD3 PHF19 SLC25A6 COX6B1 CKB ASCL1 RPL35 ATRX NCAPH SMIM8 PRRC2B EVL RPL31 MTSS1 DSEL JAKMIP1 C11orf58 STARD3NL DMTN SYPL1 SNRPD3 GADD45A AKR7A2 RPS15 KIF3C MMAB ELAVL4 CLDND1 NEK2 ASAH1 UBE2T ATP5MC1 SLCO5A1 NFIX MGST1 POU2F2 MZT2B NFASC ZNF148 JAM2 TMEM50A KIF1A PCDH9 DDX39A RPLP1 KAZN PDE4DIP GAS2L3 PPP2R2B THTPA BTF3L4 CLU AP3S1 TMEM230 DDX5 OXA1L TTC9B RPL17 INTU NUCLEOLIN RPS2 CSAD ELOVL4 MAPKAPK3 RPL10 RPS7 BBLN PSMA7 SUGP2 CADM3 C19orf12 DR1 NEFL HMGB2 NDUFS7 MYL12B NUDT3 NEIL3 ATP1B2 SIRT2 ALDOA CCDC18 TMEM59L CMC2 TMPO ATF4 PRC1 COL9A3 SERPINB6 BAZ1A SEC62 CCND1 TCAF1 RUVBL2 SRSF3 TNNI3 ASPHD1 LIMA1 NOB1 GSTM3 NECAP1 EFNA4 H3-3A TOP2A VAT1 NAB1 TRMT112 PSMB1 SH3BGRL3 MAP1LC3B GRIA1 GPR162 ANK2 RPL13 MIS18BP1 MANF CEP85L EIF1 HP1BP3 LRP1 SH3GL2 MT-ATP6 POU3F2 NRN1 HNRNPA1 EZR KIDINS220 MARCKSL1 DEK TBCD CNBP RPL26L1 SSR4 MEAF6 IDS UBE2S PTS AK2 THY1 FBLN1 FABP7 GINS2 RPL35A RPS29 SMAP2 CLMP DUT EBP MND1 PLP2 CNR1 TCEAL7 PAK3 METRN ACBD6 DYNLT1 FTL RPL18 LAPTM4A TK1 MLLT11 GPR137 NUCB2 AIF1L ATP6V1E1 DHFR ATP5MG TTLL7 SPDL1 BRD3 NDUFB11 KLHDC3 CAP2 CDCA7 BCL11A MXD3 DYNC1I2 TRAPPC1 MPST SPINT2 MCM7 PRKACB RGS10 UBE2D1 FAM229B PRKCZ GNG2 SERINC3 SPA17 H4C3 PLGRKT NRBP1 GRIP2 TRIM69 CHMP5 THSD7A SOX11 MKRN1 CYCS SRPK2 TERF2IP ABCD4 CRB2 LY6E RBM23 DHX36 RND3 SRSF7 CXCR4 NDUFAB1 DPYSL3 HNRNPU ACTR10 MRPS21 PAPOLA HYCC1 NAA10 RBFOX2 SPIN1 RAB1A SSNA1 MAPK8 VAMP2 MED19 VPS28 RHOA RNASEH2A TP53I11 NCAPG ISCA1 HNRNPH3 CEP15 HADHB BTG3 PHGDH DCAF15 YTHDF2 PFN1 HLA-C CHEK2 CCSER1 EHBP1 PSMD14 CDH2 TMA16 LY6H FUBP1 RPS6KL1 NEUROD4 MARCKS MKI67 NAA38 NUDT5 CIBAR1 BEX4 SNRPA PHPT1 CAMLG MEX3A MAPK6 SDCBP
Column: 41467_2025_66440_MOESM3_ESM.xlsx-Trujillo_et_al__Markers-gene

Genes (205): CNIH3 NSG1 SYT1 LPAR1 CAMK2D PCSK1 HOPX NKX6-2 PLP1 ASS1 OLFM1 FGF1 ELAVL4 NR4A2 ENC1 SERPINE2 CPNE5 QDPR ETV1 GNG2 STMN2 RGS12 OXR1 S100B REEP3 CXCL14 GSN TMEFF2 SMYD2 RELN ITPKA CRYAB BOK SH3GL2 CLDND1 ARL6IP1 PHLDB1 BASP1 VCAN SCOC PPP3CA RXFP1 STX1A TMSB10 ZFP36L1 SLC12A5 DCLK1 CALB2 GABRA5 LAMP5 MOAP1 UGP2 HHIP NEFM PAQR6 KCNIP2 HS3ST4 NDRG1 PDE8B NAP1L5 PDZD2 MEF2C SLC24A2 MAP2K1 NECAB2 CAMK2N1 CNP INA STUM CNTNAP2 RASGRF2 EFHD1 SPOCK1 CSRP1 VSTM2A SNCG NENF SCN1A PCDH8 DACH1 RAMP1 PENK PCP4 HS6ST3 NCDN MMD PTN RPRM MT1F GFAP CUX2 SSTR2 NPTX1 MT1G NTNG2 PREPL KCNMB4 SIPA1L1 TTYH2 MAL IPCEF1 PHYHIPL ENPP2 FAM107B SLC35F1 EPHA4 VIM SPP1 GPR37 DACT1 BNIP3 NAP1L2 SNCB NFIA B3GALT2 NEFL FABP7 ADGRB1 TUBA1A ZCCHC24 NRN1 SYN2 FAM3C RCN1 NELL2 FOXP2 PNCK SATB1 MBP TUBB2A HIPK2 PRKCG MYL9 AIF1L TTC9B PCDH17 PFKP HS6ST1 UBE2QL1 THSD7A HS3ST2 PARM1 JUN SCD ERMN DIRAS2 CDH22 CLIC4 DOK6 PAIP2B UHMK1 EFHD2 PMP22 CERS2 CARTPT HPCAL1 PEA15 ATP6V1B2 STMN1 PIP5K1B CRLF1 TBR1 TUBA1B ARL4C TPPP3 RIT2 SV2A JAM3 MTUS1 FABP6 TLE4 UCHL1 FKBP1A EMID1 CPNE4 CRYM CNR1 MDH1 NEFH NEUROD6 TP53INP2 SNCA ID3 MT2A RASSF2 SLC17A7 SEZ6L AQP4 SNRPN SHB LAMP2 PDE1A ANP32B MEIS2 CD9 PPP1R14A PTP4A2 NAPB RORB NUAK1 CLSTN2 NFIB CALB1 SNAP25 VAT1L
Column: 41467_2025_66440_MOESM3_ESM.xlsx-Layer_correlation-Excitatory_neuron_spatial_LIBD_top_180_genes_for_correlation

Genes (1231): APBB1IP RAD51B SULF2 KCNC2 ITM2A PID1 RGS6 CTNNA3 FAM111B GRIN2A SLC9A9 ADAMTS5 CCK ANLN RBMS1 LRRC4C DOCK8 PRKG2 TIMP3 RRM2 EBF1 ZFPM2 SUCLG2 CYBA SYT9 PCDH11Y MLIP PDZD2 FAM89A NXPH2 LPL POU6F2 KCNIP1 GREM2 CDH6 CEP55 HCN1 AGBL1 ADCY2 TENT5A IRAK3 EPHA4 EFCAB11 CD83 INPP5D COL3A1 IGFBP3 C1QB FCGRT ZNF804B MCUB MYBL1 CIT NDST3 SLC17A6 CNTN4 CPVL ADAMTS6 KHDRBS2 GALNT17 TNFRSF10D SCGN SMC4 KIF4A CCL4 ALCAM HMGB2 OLR1 PIEZO2 BCHE HMCN1 LYN MAP3K20 SLCO6A1 NUF2 ANXA1 PTPRR DLGAP2 LHFPL3 ISG15 FIGN ELP4 PNOC TNFSF10 CPED1 CRIM1 PALD1 KIFC1 NPNT TTK ARHGAP6 ARAP2 CFAP47 LGALS1 ROBO1 CNTNAP4 NTRK2 NPY EZR SUGCT RBMS3 ARHGEF28 PTPRC CALCRL TAC1 ADGRF5 LMO3 MYO10 HLA-C SGO2 SULF1 PRICKLE2 CNTNAP2 KLHL32 PCDH15 NPAS2 MEGF10 HS6ST2 SAMD5 GALNTL6 ROBO2 POSTN SERPINI1 APOLD1 CRH KLHL29 BHLHE41 EDA NTN1 DOCK2 DUSP1 MND1 RORA MYH9 KIF13A FSTL5 CDH12 F3 RGS5 DGKG ATP1A2 ARHGAP24 LRRTM3 LRRIQ1 UGT8 ABCG2 IGFBP5 PLIN2 STK3 SVEP1 ID2 CPQ H1-5 COXFA4L2 NPTX1 SV2C MAN1A1 GULP1 PBK DCDC1 DGKB STC1 ALOX5AP MEIS1 EGFR RHEX HLA-B MPP7 OCA2 RGCC ANGPTL4 HSPA1B MYO1E ST6GALNAC3 PLEKHG1 COL25A1 STON2 MSR1 TOX VEGFC KCNS3 SP100 SOX2 TMEM255A ERBB4 SPON1 BRCA2 HAS2 FHIT SAT1 PLSCR4 MARCHF1 TCIM CDH8 ENTREP2 TMTC1 SPOCK3 BIN2 KIF18B SFRP2 PCSK6 HTR2C SYNPO2 TAGLN SLC1A3 TANC1 SHISA6 RERG TMEM132B ANO2 MT1X NEDD4 NAALADL2 CCN2 ADGRG6 KCNIP4 SLC4A4 GABRB2 PTGDS VIM GABRG1 MS4A7 BNC2 AKAP12 PPARG WLS ZNF385B SV2B FSTL4 RCSD1 NETO1 SLIT2 PDGFD ITGA6 ODAD2 GPC3 P2RY14 OPCML TMIGD3 COL9A1 CCNB1 PRKCH MAN2A1 SATB2 P2RY13 HRH1 CNTN1 ADAMTS19 C10orf90 ZNF521 RELN DIAPH2 CD93 HILPDA PDE4B RND3 BST2 SLC35F3 SPARCL1 CNTNAP5 S100A16 KIF11 DISC1 SAMD4A UACA CPM HDAC9 PTCHD4 SLC24A3 ARHGAP31 TCERG1L LIPG CXCL8 TIMP1 RFC3 S100B CNTN3 ARHGAP26 GPC5 PIF1 GSG1L CDCA2 SPP1 ID4 BRINP3 S100A10 FSTL1 STK33 COL1A1 FLI1 MROH9 TFEC KAZN PDGFC NR3C2 PDZRN3 PEX5L MAF ZFP36L2 TMEM156 ABHD3 MYOF KIRREL3 CSF1 CNTN5 NID1 SERPINB9 ITGAX RERGL UNC5B PDE3A SHROOM3 ATP8B4 SEMA5A IFITM3 RAPGEF5 CACNB2 APCDD1 MIS18BP1 TENM2 HMGCS1 NCAM2 COL4A5 GRIK2 MCTP1 TRPC6 TSHR TAGLN2 KLHL1 CARMIL1 TAFA2 NXPH1 RALYL LUZP2 COL4A2 PRR16 OPRM1 CD86 LRMDA CEBPD IRF8 EMCN CDC25C SAMD3 ROBO4 LDB2 NEBL PRDM1 MAML2 DYNC2H1 PCDH7 HTRA1 CCDC85A PCDH11X RYR2 TFPI SPATA16 TENM3 MYL12A BCL2 CDKN1A APOE PLCL1 COL11A1 FBXO32 ENPP6 PTPRK ARHGAP20 A2M PCSK5 SYK MMS22L CALN1 CREB5 RGS1 GRIN3A RYR3 MOXD1 PRTG ATP13A4 EEPD1 MED12L PTPRT CCND1 ZFP36 FOS GTSE1 H1-2 MID1 OSBPL10 TGFBR3 NIBAN1 SGCD PIK3R5 MEGF11 COL24A1 PENK COBLL1 FBN2 MKI67 FLRT2 CNTNAP3 ARHGAP25 CALD1 TBL1X FOXP2 TMTC2 ZFP36L1 LHFPL2 NPR3 MAP3K1 GJA1 ANXA2 JCAD ERG EPAS1 DCN AR P3H2 THBS1 LRRC36 ALK ADAMTS9 PDK4 RASGEF1B SEMA3A PDE8B FNDC1 SCIN ID1 AK5 GNG11 ECSCR LRRC1 GRIK3 SNTG1 SYN2 CKS2 BRIP1 CHRM2 CLEC7A ST8SIA5 NMU COL4A1 CGNL1 MACROD2 SIPA1L1 KPNA2 RAB31 PRELID2 RHOJ VSNL1 ST6GALNAC5 CCL4L2 CSF3R LMCD1 GAD1 ADAMTSL3 QKI NRP2 SDK1 HS6ST3 VEPH1 PARPBP TNC DTL FMN1 KIF20B CRADD MSI2 ABCB1 ARHGAP42 UTRN RTTN GAD2 ZC3HAV1 C3 SACK1D NTNG1 EPB41L2 KIF14 COL19A1 SCN1A PLCE1 VEGFA PECAM1 KCNH5 ABCC4 ATAD2 SYTL5 DNAH14 RREB1 YBX3 CYP1B1 ABCB5 FAM241A NCAPG TSHZ2 MGAT4C SEMA3D INSIG1 PRSS12 BICC1 INPP4B IQCJ-SCHIP1 EDNRB ADAMTS3 GLRA3 CCN1 ENTREP1 LINGO2 LMO2 CLEC14A CRYM PALMD INHBA MSRB3 CACNA2D3 NOSTRIN DOK5 GBE1 VCAN HNF4G C21orf58 GABRG3 IL1RAP DTNA CLU WDFY4 DNAH11 HSPA1A DPYD NECAB1 RSPO2 VAV3 COL4A6 SAMSN1 GABRB1 CA2 PCSK2 EFNA5 RCAN2 ANKFN1 NTN4 ME1 IL1RAPL2 PLAU PCLAF TNS3 PLCH1 EDIL3 MARCHF3 SORCS3 GPR158 LTBP1 SLC1A2 ADRA1B IGFBP7 MALRD1 CCDC102B ADGRV1 TRPC4 PON2 ROR1 KANK1 SH3D19 MTUS1 CCL3 SNTG2 RUNX1 CDKN3 GLIS3 BOC ARHGAP18 TNFAIP3 RIMS2 GIMAP7 TMEM132D SVIL CPNE8 BCAS1 IPCEF1 FAT1 BEST3 KLHL5 CCDC80 FHIP1A TOP2A LPAR1 GADD45A SIAH3 TLL1 ARHGAP22 SYNE2 MAML3 BHLHE40 CDH4 NID2 GLI3 TBXAS1 VWC2 ZNF385D IFIT2 DSCAML1 GDA MAP3K5 NELL1 CA10 ZMAT4 AIF1 PMP2 RHBDF2 DDAH1 SLC16A10 FAM107A PLSCR1 CENPK CDH5 PTTG1 CDC14A AGBL4 UBE2C EPHA6 CAV1 SLC35F4 TCF7L2 TNR RGS22 RAB27B APLN SRGN NOX4 RFX4 GRM1 CHRNA7 MBNL3 ITIH5 IFI44L EYA2 DPP6 MITF CUX2 DCHS2 TRPS1 PDE7B ARX SLCO4C1 DCDC2C SHROOM4 CXCL3 FREM2 CSRP1 PPFIBP1 CCDC141 ZBTB16 SASH1 MYOZ2 ATP10B RASGRF2 C11orf96 LRIG1 KCNH8 CD84 GADD45B MYCT1 CENPU NR4A2 ELMO1 CD53 CADPS2 ANGPT1 CLDN11 TMEM117 NEGR1 NPAS3 GAS7 SPHKAP YAP1 HJURP NR2F2 SKA3 SGCZ WIPF1 ZFHX4 PLOD2 KCNMB2 CA12 HES5 RORB CCDC175 FRAS1 ITGA4 NDST4 PRC1 CH25H CSF1R ELL2 PLD5 PIK3R6 EPB41L4A GAB1 THSD7B FBXL7 NCKAP5 KIF18A RIT2 AQP4 LY86 MECOM PRR11 ECT2 TRPM3 RUNX2 TNFRSF12A FGF12 HS3ST4 FGF14 PTPRG LAMA3 NRXN3 PCDH17 TACR1 CPNE4 SGO1 TLR4 CDH20 UNC5D CENPE KCNH1 MT1E SYN3 PPARGC1A GPC4 VAT1L MDGA2 PDGFRB ETS1 P2RY12 SCG2 PTPRB MT2A DEPDC1B DDX60L GDF15 KDR STK32B ITPR1 SMOC1 UNC13C NWD2 EPHA3 CDCA8 IFI27 LAMA2 CACNG3 NUSAP1 CEMIP TNFRSF1B H1-3 RASGRP3 IGF1 AURKB IL1B MERTK MAMDC2 SLC16A12 PDGFB CYBB GPR183 STARD13 SLC26A7 CCL5 CCBE1 PRRX1 GRM3 TFRC CHD7 PAPPA2 IFI6 CAVIN1 GABRA1 CDH18 HAPLN1 IL33 TRMT9B ZIC1 NKAIN3 CENPF IQGAP2 FYB1 DACH2 MYOCD EDNRA CLSPN PROX1 CDK6 HGF IKZF1 BMPER PRKCA GALNT14 GLRA2 EPHA7 PLXDC2 LAMA1 PARD3B BMP6 TRHDE GNG12 LRRC3B PLPP3 CLMP TLR2 CNR1 KCNMA1 KIF23 TGFB2 PLCXD3 KCNK13 NEFL DIAPH3 CD34 ST18 PLD1 SPATA6 GRM8 LHFPL6 BLM EML6 SEMA3E PDE1C MOB3B PCBP3 DLGAP5 MAP7 ACSBG1 RIN3 MBP SLC7A11 CEMIP2 SFRP1 ABI3BP CSF2RA GRM7 SYT4 MAFB CNTN6 KCNH7 OXR1 THRB ADRA1A CLSTN2 CHRM3 RGS3 CRYAB GRAMD2B ARHGAP29 PLEKHA7 CCNB2 HS3ST5 PRKG1 SOX18 PARM1 KCNK1 PPP1R17 SLC7A5 SST PLEKHH2 NHERF2 KCNQ5 LRRK1 RFTN2 DIPK2B SLCO1C1 CLIC1 BMPR1B PALM2AKAP2 PLPP4 FAM135B PTPRZ1 PTPN14 PTPRM ASIC2 IFITM2 UNC5C PREX2 BUB1B DCC PDE8A ADAM12 MMD2 SH3RF1 KCTD8 PAQR5 CENPP PAM KCNJ3 RARB CA8 EVA1C RNF144B ANOS1 SPARC BARD1 MGP BACE2 THSD4 S100A11 PIK3C2G DIO2 SORCS1 PAG1 SERPINH1 TMEM132C PALLD HLA-E GRIA4 ST8SIA6 LAMA4 SLC22A3 SLC24A2 RANBP3L SEMA3C TPM2 COBL OSBPL3 CCL3L1 GALNT13 ITGA1 ESAM EOMES BCL11B TCF7L1 TBC1D1 SLC2A13 MELK ELF1 ARHGAP11B CALB2 CDH10 NHS DLC1 H2AC6 FN1 ASPM CD9 ZEB1 S100A6 EYA1 CX3CR1 C8orf34 ITGA11 LRP1B GRIK1 FOXC1 CD38 NCKAP1L UST SLCO2B1 S100Z CTSC THSD7A IL1RAPL1 SLC26A4 SOX6 VSIG4 MNDA ENTPD1 TLE4 RBM47 KLHL14 FOXO1 XKR4 EBF2 LEF1 PAWR MYO3A PPP4R4 CD44 HSPB1 TEX15 HES1 HS3ST2 TMEM163 ARHGAP11A KNL1 FRMD6 PLEK CSMD3 KAT2B MT3 ENOX2 PDLIM5 SYBU CHSY3 BRCA1 DACH1 PHLDB2 NR3C1 RGS20 MGST1 SLC25A48 NRP1 ABTB2 OLIG1 RIPOR2 GRAMD1C ARHGAP15 LYPD6 IL12RB2 SKAP2 TNFRSF19 VAMP5 PBX3 KIF2C BIRC5 ANTXR2 ADCY8 HCRTR2 KLF2 FGFR2 FLT1 PRICKLE1 LRRTM4 COL5A2 EGR1 KIF26B KCNN2 CST3 AURKA ADAMTS17 KCND2 RASSF3 BCAN PEG10 KITLG CDH13 LGR5 MEF2C ESRRG LRP4 PAPSS2 SHISA9 ANKRD33B BRINP2 OLFM3 STXBP6 NRG1 ADGRL2 DKK2 ADGRL4 NFIA WDR49 DPF3 SYNDIG1 GPR39 RGS7 TENM1 COL1A2 GABRA4 LRFN5 FOLH1 GAB3 RBPMS SPC25 KCTD16 MEIS2 SESN3 CLDN5 CTXND1 EYS COL12A1 KIF15 TMEFF2 DDIT4 SLCO1A2 PACRG WWTR1 ADM MDFIC PLS3 GPC6 ITPR2 SNTB1 POLQ TM4SF18 FRMPD4 HOPX KLHL4 LYPD6B TRPC5 KHDRBS3 LURAP1L PRKD1 MTUS2 PHACTR2 NEUROD6 DEPDC1 MFSD2A SLC2A3 CDK1 RSPO3 CSGALNACT1 SERPINE1 INSYN2B EGFL7 MAST4 GFRA1 ZNF804A SLC38A5 RACGAP1 BRINP1 CAMKMT PCED1B NEIL3 LSAMP ENG NEUROD4 SLC7A8 RTKN2 GUCY1A1 ATRNL1 DPP10 MARCHF11 DOCK1 ROR2 GPR156 NAMPT JUN GRM5 BUB1 CKAP2 NFKBIA NFATC2 ADARB2 SLIT3 MYO1B ADAM28 MAGI1 IGFBP4 PDGFRA CSMD1 FKBP5 GFAP CRB1 SCN9A PTN CKAP2L PIP5K1B NOTCH2 ITGA8 ZBTB7C PDZRN4 CD36 DCT RASSF8 PCDH9 DAAM2 ITGA2 ADAMTS20 ADAMTSL1 SLC2A1 TSHZ1 RBM20 SPOCK1 CDH9 HTR2A SYNPR LMO7 NTS EPSTI1 ZFHX3 MCC NDC80 CXCL1 MYRIP JUNB GPR17 VWF CDHR3 PARD3 NEUROG1 GHR C1orf54 CHST9 GNAL FRMD4B TGFBR2 ASTN2 LIFR PRKCB PLCB4 DPY19L1 ABCC9 DSCAM ID3 ANO3 PLA2G4A BHLHE22 COLEC12 HMOX1 SFMBT2 ARHGAP10 TAFA1 DBF4 KLF5 CYYR1 HEG1 ARPP21 TPX2 ETV1 NPL XAF1 TMEM178A HMGA2 ESCO2 E2F7 CEP112 PDE1A DBI KIAA1217 CNTLN SDC2 ZBTB20 B2M GRID2 ZNF536 FOXP1 DOCK10 RGS10 GAS2L3
Column: 41467_2025_66440_MOESM4_ESM.xlsx-Markers-gene

Paper: PMC12728168 (part 2 of 2)
